Paper: PMC5268070
Source: Rummagene, which extracts columns of genes from supplementary tables. Genes are given as human symbols even where the study used another organism, and not in the table's order.

Column: v1.xml-Table_1-Protein_name
Genes (11): BCL10 CARD11 CARD14 CARD9 CYLD IKBKG MALT1 OTULIN RBCK1 RNF31 TNFAIP3

Column: v1.xml-Table_1-Gene_name
Genes (19): BCL10 CARD11 CARD14 CARD9 CASP8 CHUK CYLD IKBKB IKBKG MALT1 MAP3K14 NFKB1 NFKB2 NFKBIA OTULIN RBCK1 RELB RNF31 TNFAIP3
